Paper: PMC2777646
Gene lists read by software from the paper's tables and supplementary files (Rummagene). Names were converted to human gene symbols, whatever the organism studied; row order is not kept.

Column: v1.xml-Table_1-Gene
Genes (10): ABCA4 CNGA1 CRB1 NRL PDE6B RGR RLBP1 RP1 RPE65 TULP1

Column: v1.xml-Table_2-Gene
Genes (5): ABCA4 RLBP1 RP1 RPE65 TULP1
